Source: Rummagene, which extracts columns of genes from supplementary tables. Genes are given as human symbols even where the study used another organism, and not in the table's order.

Genes (166): A2M, ACP5, ACTA2, ADAMDEC1, ADGRA2, ADGRF5, AGR2, AGR3, AGT, AIF1, ANPEP, APCDD1, APLN, APOE, BGN, C1QA, C1QB, C1QC, C2, CALB1, CALCRL, CAV2, CCDC3, CCL18, CD14, CD209, CD248, CD34, CD3D, CD4, CD68, CD74, CD93, CDH6, CEACAM7, CLCA1, COL12A1, COL18A1, COL4A1, COL4A2, COL4A5, COL5A2, COL6A1, COL6A2, COX7A1, CPXM1, CREM, CSF2RA, CSPG4, CTLA4, CTSK, CTSL, CXCL14, CYBB, CYGB, DIO2, DMBT1, EDIL3, EMID1, EMILIN1, ENG, ENPEP, ENPP2, ESAM, ETS1, F13A1, F2RL2, FCER1G, FCGBP, FCGR2A, FGL2, FLNA, FLT1, FN1, FOLR2, FOXF1, FOXL1, FRZB, FSTL1, GIMAP5, GJA1, GRM8, HEPACAM2, HEYL, IBSP, IFITM2, IGFBP5, IGFBP7, IL2RA, IL7R, INSC, ITGA1, ITGA8, ITGB2, ITIH5, ITLN1, KCNJ8, KISS1, LAPTM5, LDB2, LGALS1, LIMCH1, LOXL2, LRRC32, MCAM, MMP9, MPEG1, MS4A7, MSN, MUC2, MXRA5, NID1, NID2, NOTCH3, NOTUM, OLFM4, OLFML2A, OLFML2B, PCDH18, PCOLCE, PDGFD, PDGFRA, PDPN, PLAT, PLAU, PLVAP, PMEPA1, PPP1R14A, PRKAR2B, PRKCG, PRSS23, PXDN, RAPGEF4, RASA3, REG1A, REG4, RGS1, RGS5, S1PR3, SDC2, SELENOP, SEMA3F, SH2D3C, SLC3A1, SLC9A3, SOD3, SOX18, SPARC, SPI1, SPINK4, STAB1, TDO2, TFPI, TGM2, THY1, TIMP1, TNC, TYROBP, VCAN, VIM, VSIG4, VWF, WNT4, WNT5A, WNT5B, ZG16
Column: 10238_2024_1515_MOESM1_ESM.xlsx-Colorectal_cancer_site_P21-Unnamed_1

Genes (59): ACP5, AIF1, APOC1, APOE, BBC3, C1QA, C1QB, C1QC, CCL18, CCL20, CD4, CD68, CD74, CEBPB, CTLA4, CTSB, CTSD, CTSL, CXCL8, CXCL9, CXCR4, CYBB, DHCR7, FN1, G0S2, GPNMB, IFI30, IL32, IL4I1, ITGAX, LAMB3, LAMC2, LAPTM5, LCP1, LSP1, LTB, LYZ, MMP12, MMP9, MSR1, NFKBIA, PER1, POU2AF1, PSAP, RASSF4, RGS1, SLC15A3, SLC16A3, SLC20A1, SMAP2, SPIB, SRGN, TGFBI, TIMP1, TNFRSF1B, TPRG1, TRIAP1, TYMP, WDFY4
Column: 10238_2024_1515_MOESM1_ESM.xlsx-Liver_metastasis_site_P21-Unnamed_1

Paper: PMC11538261
